Paper: PMC12625115
Source: Rummagene, which extracts columns of genes from supplementary tables. Genes are given as human symbols even where the study used another organism, and not in the table's order.

Column: 12872_2025_Article_5277.nxml-Table_2-Unnamed_3; 12872_2025_5277_MOESM2_ESM.xlsx-Table_S5-Unnamed_4; 12872_2025_5277_MOESM2_ESM.xlsx-Table_S6-Protein
Genes (15): INF2, SRGN, MMRN1, ITIH4, THRB, HMGN2, VASP, KNG1, PROC, ICAM5, LSP1, OBSCN, APOE, TLN1, PARVB

Column: 12872_2025_5277_MOESM2_ESM.xlsx-Table_S3-Protein
Genes (175): MYADM, BAZ2B, PRG4, APOC3, MAVS, ZFHX3, LMTK3, PARVB, ABCA3, ACTN1, INSM1, APC2, TESK1, STOM, IL16, IGF2, NOBOX, ARF5, LOC102724197, ACTN4, SCN2A, IGFBP5, UPF1, VCL, TASOR, QSOX1, DSG1, SCN1A, HUWE1, ISM2, CASS4, TPM4, ICAM5, USH2A, AOC2, PIK3R2, FAT1, SERPINA3, FLNA, JAK2, NIM1K, SRGN, PROC, VASP, HMGN2, PIGR, FERMT3, APOF, CAVIN2, LCA5L, HBB, STT3B, CD22, RBM26, NETO1, ELN, THRB, AMOT, ENAM, CUX2, TIA1, LRBA, LAT, SAA2, SERPINF2, MYH9, HPSE, SAA4, LYST, DSG3, MNDA, CDHR2, PTBP1, APOE, PDGFB, EEF1A1, ANXA5, CNN2, TPM3, SAA1, MUC12, TJP2, GSTK1, CALD1, RTL5, NUP98, CAP1, MCM3AP, TIAM1, FYB1, DCC, CNNM1, NYAP2, CTSG, HEG1, H2AX, INTS13, PECAM1, DACH1, LASP1, F13A1, GP1BB, CSRP1, XRCC6, TSHZ3, DDX5, WDR49, ADGB, DSC1, LZTS3, ZYX, ADGRV1, CSF1, MLH3, SETD2, SYTL1, APOA2, GNL1, KNG1, ICAM3, C5orf15, ITIH4, AHSG, SYNJ2, TLN1, KMT2D, LMNA, HYDIN, SKAP2, EXTL3, AP5Z1, BRD4, NACAD, MUC19, FSIP2, ECM1, CTC1, INF2, HSPB1, ACTB, HERC1, FBN1, MED12, APOA1, ILK, MYO5A, OBSCN, LSP1, SYTL4, NID1, APOB, MMRN1, ATP5PF, KALRN, LBR, CIITA, APOA4, TPD52, SMPD1, PI16, ITPRID2, NEXN, APOC2, DHX15, INHBC, PPBP, PDE5A, CD4, MAP1A, APOL1, HTRA4, MBD5, CD99, ZFHX2, PGK1
